Gene lists read by software from the paper's tables and supplementary files (Rummagene). Names were converted to human gene symbols, whatever the organism studied; row order is not kept.

Genes (9): CXCL2, CXCL8, IER3, IL6, NFKBIA, NFKBIZ, TNF, TNFAIP3, ZFP36
Column: pone.0153444.s005.doc-0-Gene
Caption: nor in the S. Typhimurium ΔspeG-infected in vitro M cells or Caco-2 cells (S2, **S4**)  Significantly upregulated genes of S. Typhimurium ΔspeG-infected Caco-2 cells compared with uninfected Caco-2 cells.(DOC)  Click here for additional data file

Paper: PMC4827826
